Source: Rummagene, which extracts columns of genes from supplementary tables. Genes are given as human symbols even where the study used another organism, and not in the table's order.

Genes (10): CTNND1, RPS15, KNTC1, SAA1, ADCY6, ESR1, NEDD4L, NGFR, POLR2K, RPS15A
Column: 12958_2021_Article_706.nxml--Primer_sequence_5_3
Caption: miRNAs. The genes and miRNAs are shown in Fig. 4a. Specifically, 97 miRNAs (ex, hsa-mir-80**6**)  miRNA - target gene and TF - target gene interactionPER3CTCFE2F7LMO2POLR2HFOXF2MYBUSF1NFYAJUNPOLR2CIRF7SMAD3GABPACEBPBPHB2NCOA2EBF1SMAD2JUNDFOXO3POU2F1DAXXGATA1SP1E2F1FOXD1GLI3ESR1RORAFOSCUX1

Genes (676): CDHR3, RBMX, AFAP1L1, SKA1, MMEL1, SLC35E1, RPL30, COX6B1, TDRD5, SRP72, PHB1, KRTCAP2, FAM149A, TMEM97, CRISPLD1, TIMM8B, HSD17B10, CCNJL, UQCRFS1, AHSP, COMT, FAT4, SUCLG1, PFN2, FHL3, SEMA6B, TMX2, CACNA2D4, ANGPTL6, PSMB7, CFL2, DNPH1, CKS1B, TRIB1, ZNF32, PRPF31, ZFYVE1, MRPS12, SPN, STRBP, PAPLN, RNASE1, EREG, FAM89B, ECH1, RSL1D1, EIF1AX, PDE4B, APOD, MYO10, ZC3H10, RCAN3, UQCRQ, NPHP4, ZNF778, GRK4, NSUN7, TTF1, PPP1R3B, RHBDD2, ATP13A1, EZH1, ZFAND6, SETD3, COX6C, ZNF528, SCARB1, ERH, APBA1, SLC25A26, AMDHD2, SLC5A4, CDC42BPA, S1PR5, UROS, SNPH, PI4KB, SCAF4, EXOC5, THRSP, CUL4A, RASD1, NDUFC2, PSMB4, CHCHD2, TRAF5, ANAPC5, VMA12, MACF1, CHEK2, DTYMK, UAP1, SEPHS2, ZHX1, SPDYE5, RPL35A, RBBP7, N4BP3, ARHGAP39, TYROBP, RPS24, ADRA2B, IFT122, RPL35, SLC16A13, ANKRD6, BCL9, PARP10, TMEM219, BMP3, KLC2, TMED8, ARF5, DPP7, NTN1, NACC1, WIPI1, NLRP2, RFFL, TNIP2, BOD1, PET100, KCNC1, PSMD14, ICAM2, COL8A1, NAB1, CTU1, HFE, ASPG, SPRYD4, GOSR1, URB2, ITGAV, MRPL9, ICMT, RPL29, TMEM230, SPAST, ODF2, POLR3GL, SRSF6, SULT1B1, APCDD1L, SAP18, PCYT2, PEX19, MED4, CEP135, C19orf53, UBL5, POLE4, ZKSCAN2, METTL21A, S100A16, CCDC80, OVGP1, ETFB, GLRX3, MEN1, MRPL54, MORF4L1, PRG4, RPL34, PMM1, TRIB3, ZNF555, PXMP4, KLHL27, NME2, SUMO3, LOXL2, GFPT1, TRMT112, C9orf78, ZNF687, HCFC1R1, C3orf70, HMGCL, CCDC85B, GIMAP8, SEC11A, TEAD3, NNAT, RBX1, RPL36A, ZNF124, TMEM160, RBM3, LOC391322, SDCCAG8, ESR1, WIZ, RARRES2, PPT2, FAM3A, PSMC5, STK36, FAM86B1, ZNF543, SARDH, FAS, ATP6V1G2, SNTA1, NRL, ALOX15, RASIP1, OBSCN, ATP6AP2, KDSR, GFRA3, SF3B5, MUC17, AMIGO1, ADCY6, PHB2, AIFM1, TMEM255B, COPS7A, CDC42EP2, DPH5, PSMD3, NDUFA13, SAA1, NUDT16, TM7SF3, SYNE2, PLXDC1, PIGS, SPATA2L, FAM32A, MTF1, BANF1, UQCR11, UCHL1, MPZL3, LRSAM1, MT1X, MRPL24, RPS10, PLXNB3, NDFIP1, KLHDC1, HIVEP1, C2orf66, NDUFAF3, FDX1, KBTBD7, URAD, SPATA6L, WRAP73, ZCCHC2, PRIMA1, PSKH1, GLI2, SNAP47, CFAP418, RPL13A, BCL2L11, EIF2D, CLEC3B, TMEM130, NABP2, CCNC, LSM4, CDIPT, JMJD8, SIVA1, ABCC5, NPTX1, ADAMTS13, NDUFS5, TSG101, SERPINH1, TMEM256, NDUFA2, VPS28, TMEM50A, CPE, CYTIP, WSB2, DERL2, LPXN, FGFR3, MEX3B, PSMD10, UHMK1, DNAH5, YIPF6, UBXN10, ERO1A, SMYD4, SBDS, CHLSN, CARD14, MAU2, MRPS6, MDFI, KCNQ4, MS4A4A, DNAH3, SLC25A13, STX10, EMC4, ZKSCAN3, CCSER2, RLF, POLR1D, IGIP, NAA38, NUTM1, KLHL12, MRPS15, ABRACL, SLTM, SYVN1, TMEM79, SLC40A1, ZNF596, TNPO2, EVA1C, LAMTOR4, GPATCH1, PTGDR, DNAJC18, OST4, PLA2G2A, TATDN1, USP24, RPL24, SLC25A35, BAK1, CDH19, TADA3, CD99L2, OXCT1, SAP25, ASTN2, KCNMB4, ABI3, SEC14L2, RPL14, PDPR, RNF207, TANGO6, EIF6, SMIM19, S100A1, BSN, PFDN5, RPS27L, ARHGAP12, NELFB, MYO7A, CHST14, GABRA4, FRMPD1, TRAK1, RPS15, PCDH17, ZXDC, ZNF469, RFX3, ABI3BP, PRMT1, CFP, ZNF573, TOR4A, AFF1, TTLL3, SCNN1D, LSM3, CLEC1A, SLC25A11, PRELID1, FAM13B, BLOC1S1, ENTPD5, ECSIT, SKIL, LSM14A, CNNM2, ELOVL7, SHISA9, CALCR, C1S, SYNJ2, TRAPPC9, NAGLU, HPS4, TMEM116, LYVE1, PLD1, WDR19, LILRA3, TMED4, GLI3, SCIMP, TMX4, ZNF559-ZNF177, TSPAN17, C8orf58, ASAP3, MRAP, SNAPIN, ZBP1, MRPL20, MOAP1, ZNF114, DNHD1, BBLN, FOXN3, ZNF486, PIH1D1, FEZ1, ECD, MGAM, COA4, CPED1, TCEAL8, MORN1, ANAPC13, HECW2, EIF3E, FASLG, DCAF6, MRPS34, NQO1, BCL7B, FBF1, SPNS3, NEDD8, STXBP5, RPS29, PEX2, ZNF347, NBN, GADD45G, GTF2A2, LAMA5, LCK, RPS5, ZFYVE27, ZNF706, KNTC1, EIF5, TOMM7, SFRP5, SNCG, GLIS1, CCND2, TTC34, LAMA2, ATP13A4, BNIP3, ZNF154, MMAB, HLA-DPB1, RPL27, SLC24A4, GIPC1, ATP9A, ZNF493, BCCIP, NYAP1, PRDM11, COX4I1, CNKSR3, MRPS24, ZNF300, ZNF496, SARM1, ATRNL1, MACC1, ZNF69, CD82, TIAM2, RPS15A, CDV3, ROMO1, RAB10, SLC30A7, GTF3A, ARSG, RABGEF1, BMAL2, PARP9, ANKRD13B, C3AR1, SMARCD2, NQO2, KLK10, PFDN1, XRCC5, RPLP0, NGFR, CTNNA3, ZNF385C, KAT7, AGFG1, ETF1, COX7C, TCTN3, SLC1A7, ZNF717, TREML1, COX8A, YPEL4, XYLB, PCDH11Y, CDH26, AVIL, CTNND1, NPIPA1, ZCCHC4, ZNF547, GRHPR, F13A1, RPAIN, ZNF836, SLC9A7, C2orf15, PTPRN2, PFAS, VWA3B, TOMM5, EIF3L, COX6A1, KRCC1, DBI, SETD6, TMCO4, CCL28, ZNF474, PSMB1, SMAD5, SLCO4A1, GADD45B, NEK10, AK1, TOP3A, EPHB4, ITIH4, CYB5B, BATF3, ZNF334, AAK1, RPS20, LCAT, DENND2C, ANXA4, AFAP1L2, RPS8, PLXNA1, ABHD17A, ELOVL6, C1QA, DMRT2, UQCRC1, ORMDL1, CDC20B, RAB4A, GARIN1A, COX7A2, MTDH, ZSCAN25, RPS21, SAA2, TAF4B, UBE2E1, ATL1, MFAP5, NALF2, CTC1, MGP, IFI27, PLOD2, DIP2C, S100A13, KIR2DL4, NDUFB2, SIT1, SLC44A5, SPTB, COX7A2L, CLEC4A, NUTM2D, CERS2, FIS1, MFAP3L, TET3, UQCRH, RDX, CDKN2B, IWS1, ZNF689, MAST3, NDC1, NDUFS4, COA3, COX5B, ERG, TMEM165, POLR2J, RASSF3, MAK, SNX9, PLCG2, NAPRT, POLR2K, SF3B6, LMO7, SMIM10L2A, DOCK9, ANO6, MFAP3, CPAMD8, ANP32B, DYNLL2, PLTP, IQCK, EPHA4, NLRP6, NLGN2, SNRPD2, ARHGAP22, FAM20B, SNX8, GEMIN5, PRPS2, CDC27, SLC22A15, YWHAH, LNX2, TMEM184B, GCHFR, ALKBH7, CLDN1, TBCA, ASIC3, POFUT1, ARFIP2, ERCC6L2, RPS23, B4GALT2, TAF7, LMBRD1, NEDD4L, CAPNS1, WSCD1, RSL24D1, MMRN1, C1orf115, MAD2L1BP, POFUT4, FOXP2, R3HDM4, ABCB4, NHERF1, UNC13C, TMEM54, KLB, SLAMF6, MRPS21, IKZF4, MRPL12, RAP1GAP2, VTI1A, BTF3L4, CEP126, UBAC1, BANP, TPD52, ATP6V1D, LRRC59, TNKS
Column: 12958_2021_Article_706.nxml--Gene_Symbol

Genes (284): PHB2, POLR2K, NHERF1, PDE4B, KCNQ4, PHB1, ITGAV, GRK4, RBMX, RPS29, HMGCL, UCHL1, LNX2, ENTPD5, NDFIP1, OBSCN, MORF4L1, PLA2G2A, EIF3L, PRMT1, BAK1, MGAM, IWS1, EPHB4, EZH1, ECD, CDC20B, KCNMB4, PSMD3, DERL2, MUC17, NDUFA13, COX7C, PPT2, NUDT16, SRP72, BLOC1S1, ANAPC5, TADA3, ZFYVE1, TAF4B, CCNC, PFAS, PPP1R3B, MRPS15, SYVN1, KLHL27, BMAL2, SF3B5, GLI3, SMAD5, SNAPIN, COX6A1, SPAST, LPXN, ARF5, GOSR1, COPS7A, NEDD8, RPS5, SCARB1, LAMA2, XRCC5, GADD45B, PSMD10, SDCCAG8, RPS23, SYNJ2, KCNC1, MRPS24, ANKRD6, RAB4A, IFT122, ARFIP2, RPL35A, BCCIP, SEC11A, MRPL24, GLI2, TIAM2, CCND2, RPS10, PSMB4, CHEK2, RPL36A, RPL24, SAA1, ABI3, SCAF4, RPL34, SRSF6, UQCRQ, PLTP, RPL35, PFDN5, ATL1, POLR1D, COX7A2L, MEN1, RPS27L, CFP, BATF3, TAF7, CDKN2B, RBX1, RBBP7, COX5B, GABRA4, LAMA5, PSMB7, NRL, RAB10, SERPINH1, UBL5, RPL13A, ARHGAP12, CLDN1, RAP1GAP2, CALCR, NTN1, UQCRH, COMT, FAM13B, PFDN1, RPS20, CUL4A, FAS, SCNN1D, LMO7, ITIH4, NGFR, EIF5, PRPS2, ARHGAP22, NME2, HIVEP1, EIF3E, GTF3A, RPS8, COX8A, SUMO3, PSMC5, MRPL12, MMRN1, SBDS, FOXP2, CDIPT, NDUFAF3, SFRP5, VPS28, ASIC3, ALOX15, LCAT, YWHAH, SARDH, NPHP4, PSMD14, NEDD4L, SUCLG1, GADD45G, EXOC5, F13A1, MTF1, ATP6V1D, KBTBD7, KLHL12, STK36, FGFR3, VTI1A, POLE4, APOD, LSM3, MFAP3, SPTB, C3AR1, PTGDR, ZBP1, RDX, ANAPC13, KNTC1, MRPL20, STXBP5, DNAJC18, MRPS12, AFAP1L1, CD82, ABCB4, UROS, CCL28, NDUFS5, ERG, COX4I1, CEP135, NBN, UBE2E1, TSG101, AHSP, EREG, ETFB, RPS21, TNKS, MYO10, RPL30, SNRPD2, DNAH5, CTNND1, PSMB1, SNPH, TTF1, BCL2L11, STX10, RPLP0, ERO1A, PRPF31, TRAF5, DNAH3, CKS1B, NDUFS4, BANF1, RPL14, CFL2, GTF2A2, MRPS6, RSL24D1, FASLG, MED4, LRSAM1, SAP18, NDUFC2, EPHA4, RPS24, SPN, RFX3, LCK, COX6B1, SKA1, PFN2, TRIB3, DTYMK, NDUFA2, POLR2J, SKIL, S100A16, PLD1, NELFB, ABI3BP, COL8A1, S1PR5, UQCR11, LSM4, COX6C, TOMM7, RPL29, ADCY6, KAT7, RPS15A, ARHGAP39, KLC2, DCAF6, UQCRC1, RPS15, NDUFB2, MFAP5, OXCT1, UQCRFS1, AK1, EIF6, TOP3A, EIF1AX, GEMIN5, PLCG2, BTF3L4, TYROBP, WDR19, SYNE2, SLC9A7, ESR1, CDC27, RSL1D1, SF3B6, ETF1, SLC30A7, RPL27, CARD14
Column: 12958_2021_Article_706.nxml--Node

Genes (30): RPS20, RPS15A, RPL30, S1PR5, KNTC1, NEDD4L, RBX1, FASLG, RPS23, CCL28, POLR2J, RPS29, NGFR, LCK, SAA1, ESR1, PLD1, RPS15, CTNND1, ADCY6, RPL13A, GLI3, RPS5, RPL35, CALCR, OBSCN, POLR2K, PTGDR, RPLP0, TIAM2
Column: 12958_2021_Article_706.nxml--Target_Genes

Genes (32): NEDD4L, RPS15, RPS23, RPLP0, RPL35, CALCR, ADCY6, CCL28, FASLG, RPS5, TIAM2, RPL13A, RPS15A, OBSCN, KNTC1, RPL30, PTGDR, LCK, NGFR, RPS20, PHB2, ESR1, GLI2, POLR2J, ERG, RBX1, CTNND1, PLD1, GLI3, RPS29, SAA1, POLR2K
Column: 12958_2021_Article_706.nxml--Target_Genes_1

Genes (32): CUX1, LMO2, GABPA, E2F7, SMAD3, USF1, FOS, CEBPB, IRF7, JUN, CTCF, FOXF2, GATA1, EBF1, SMAD2, PER3, ESR1, RORA, SP1, POU2F1, JUND, MYB, NFYA, PHB2, FOXO3, GLI3, FOXD1, DAXX, NCOA2, POLR2C, E2F1, POLR2H
Column: 12958_2021_Article_706.nxml--TF

Paper: PMC7901211
